Paper: PMC4534042
Gene lists read by software from the paper's tables and supplementary files (Rummagene). Names were converted to human gene symbols, whatever the organism studied; row order is not kept.

Column: pone.0135426.s003.pdf-0-Unnamed_1
Caption: PVDF membranes (Thermo Scientific). Membranes were blocked and probed with antibodies as described in **S2 Table**  Antibodies used for Western blotting.Antibody catalog numbers and dilutions used for Western blotting.(PDF)  Click here for additional data file
Genes (7): GAPDH, SNAI1, MUC1, MFGE8, VIM, CCN5, AREG

Column: pone.0135426.s005.xlsx-Sheet1-Gene_ID
Caption: RT-PCR analysis using a custom PCR array (**S4 Table**)  Complete PCR-results for PCR arrays.Fold change values of all RT-PCR targets, sorted by ascending q-value.(XLSX)  Click here for additional data file
Genes (75): CST6, GJA1, VEGFA, AR, BRCA2, BAX, BCL2L1, IGF1R, FOS, CCND1, CDKN1A, PGR, GATA3, MFGE8, ITGB1, XBP1, MUC1, BCL2L2, NOTCH2, BCL2, TGFA, TGFB3, ENPP2, CTSD, KRT18, SNAI2, KRT14, CDK2, ESR1, ITGA1, BRCA1, IGFBP4, APOD, AHR, MYBL2, CTNNB1, AREG, GREB1, ESRRA, CCND2, BCAR1, LRRC15, ESR2, MAPK8, FN1, MYC, KRT19, CASP3, WNT4, CCNA1, BMP4, KRT8, LAMA5, TWIST1, VIM, AKT1, WNT5A, CDH1, CCNE1, MAPK1, BMP7, TFF1, GPER1, CCN5, MMP9, BAD, TJP2, NOTCH1, PDZK1, ERBB2, SNAI1, CYP19A1, CLDN1, MAPK3, CYP1A1

Column: pone.0135426.s004.xls-Prostate_Genes_PCR_Array-Unnamed_0
Caption: and epithelial to mesenchymal transition as well as 5 housekeeping genes and contamination controls (**S3 Table**)  List of genes selected for the custom SABiosciences PCR Array.Gene names, abbreviations and main functions of gene included on the custom PCR arrays.(XLS)  Click here for additional data file
Genes (88): BCAR1, CDKN1A, GPER1, ESR1, TFF1, CCNE1, CASP3, CST5, CDH1, ESR2, BMP4, XBP1, ESRRG, VEGFA, MAPK3, BRCA1, LTF, AHR, CTSD, BCL2L1, CCND2, AKT1, ESRRA, ENPP2, CDH2, PDZK1, VIM, SNAI1, TJP2, CASP1, KRT18, IGFBP4, CCND1, LAMA5, BAX, NOTCH2, WNT5A, BCL2L2, PTGS2, APOD, AR, ITGB1, OCLN, GJA1, LALBA, BDNF, GREB1, FN1, LRRC15, IGF1R, CTNNB1, BCL2, BAD, IGF1, FOS, TGFA, NOTCH1, MMP9, ITGA1, MUC1, CDK2, ERBB2, CLDN1, TGFB3, KRT5, KRT8, CYP19A1, KRT19, MFGE8, MMP2, WNT4, MAPK8, BRCA2, CCNA1, CYP1A1, GATA3, MYC, CCN5, TWIST1, PGR, MYBL2, TJP1, CST6, SNAI2, ESRRB, MAPK1, KRT14, AREG
